Gene lists read by software from the paper's tables and supplementary files (Rummagene). Names were converted to human gene symbols, whatever the organism studied; row order is not kept.

Genes (27): COL10A1, COL11A1, COL11A2, COL9A1, COL9A2, COL9A3, FGFR3, FLNB, GH1, GHR, GHRHR, HMGA2, IGF1, IGF1R, IGFALS, KRAS, MATN3, MBTPS2, NF1, NPR2, OTX2, RAF1, SALL4, SHOC2, SHOX, SOS1, STAT5B
Column: v1.xml-Table_1-Pathway

Paper: PMC13551065
